Paper: PMC6856188
Gene lists read by software from the paper's tables and supplementary files (Rummagene). Names were converted to human gene symbols, whatever the organism studied; row order is not kept.

Column: 41598_2019_Article_53298.nxml--Associated_gene
Caption: or Beta based models, a subset of CpG sites were selected several times (Table **3**)  Top 20 CpGs selected for supervised model development. CpGs shared by both Beta-value-based and M-value-based models are highlighted in bold (n = 7)C10orf140RASA3KRT18PLEKHB1ALG10BOSBPL5MORN2; DHX57MSL2ALG14DLL4NEU1MNX1ANO6 PLEKHA9EEF2SLC25A17
Genes (9): ALG10B, KRT18, LIMS2, OSBPL5, PRIM2, RASA3, SKIDA1, THADA, UHMK1

Column: 41598_2019_Article_53298.nxml--Associated_gene_1
Genes (13): ALG10B, ALG14, DLL4, EEF2, KRT18, MNX1, MSL2, NEU1, OSBPL5, PLEKHB1, RASA3, SKIDA1, SLC25A17
